Paper: PMC6879671
Gene lists read by software from the paper's tables and supplementary files (Rummagene). Names were converted to human gene symbols, whatever the organism studied; row order is not kept.

Column: DataSheet_1.docx-1-Gene
Caption: the GEO database (www.ncbi.nlm.nih.gov/geo). Total number of samples in the dataset was 23 ( **Table S1**)  Click here for additional data file
Genes (14): KPNA1 PARVA RELB TLR4 FOSB CX3CL1 CFLAR RELA TNFRSF1A REL RIPK1 NFKB1 TRPC6 ATG7

Column: fgene-10-01163.nxml--Gene_symbol
Caption: not give any result. The GWAS-reported associations for genes of interest are presented in **Table 7**  The hits from GWAS analysis showing associations to inflammatory conditionsTNFRSF1ATLR4NFKB1RELRELAATG7FOSBKPNA1TRPC6
Genes (36): REL RIPK1 BMP10 PRKCG UCHL3 GHRH KDM4A DUSP15 APC2 BFAR FOSB CRHR2 RELA NFKB2 LIX1 PARVA ATG7 CFLAR CINP LCE1B RELB KPNA1 TLR4 KEL CALCOCO2 TNFRSF1A CLCN2 GRIN2B BHMT2 ITCH HAPLN2 NFKB1 NEFM CX3CL1 TRPC6 SNW1

Column: fgene-10-01163.nxml--Symbol
Genes (12): CX3CL1 CFLAR TLR4 KPNA1 ATG7 GRIN2B PRKCG TNFRSF1A ITCH RIPK1 CALCOCO2 SNW1

Column: fgene-10-01163.nxml--Gene
Genes (9): RELA NFKB1 TLR4 TRPC6 ATG7 TNFRSF1A REL KPNA1 FOSB
